Paper: PMC4090731
Gene lists read by software from the paper's tables and supplementary files (Rummagene). Names were converted to human gene symbols, whatever the organism studied; row order is not kept.

Column: bjc2014262x1.xls-Sheet1-CaSig-HSF1_Positive
Caption: Click here for additional data file
Genes (398): NOSIP, GTF3C3, DRAP1, C17orf75, ATP2C1, SPR, NUDC, FRS3, BMF, GFM2, NCSTN, HAO2, NDRG1, CNN2, MCU, IFT56, CUL4A, TRMT112, PPP6R1, LTBP4, CHORDC1, PGAM5, TMEM222, CRELD1, ST13, BRMS1, MLX, BAG3, IL11RA, COMMD2, TBC1D13, NDOR1, ZNF250, DEDD2, ANG, VAV1, DCPH1, STAT6, HSPB9, NAA50, LRP12, AANAT, TM9SF4, POLL, STX16, SOS1, ARK2N, FBXO31, ZNF467, C19orf33, CBX3, POLD4, RBM25, CENPT, TIMM21, RNASE4, RPH3AL, RHBDD3, LRRC59, TYW3, RANBP2, SLC27A4, CAVIN3, CAV2, GABRE, UBQLN1, UBE2D3, EARS2, VRK3, DNPH1, CRY1, KCNIP3, KLHL25, MORC4, CKS2, EMC1, ZBTB25, KHK, METTL8, PRKCSH, C11orf68, OPA3, FKBP4, WDR45, GPR4, PCBD1, ADAMTS13, EIF4A2, NMT2, D2HGDH, TBC1D10B, CHCHD10, REXO4, MORF4L2, NDUFA12, S100A14, RPL13, COASY, NCOR1, JRK, POLR3B, GPBP1, LRRC27, UTP11, MRPL21, NBN, VEZT, CAP2, TBL3, RANBP10, NUTF2, MAF1, PCID2, KIZ, TMEM259, UBE2O, TAF7, SLC5A3, DPY19L4, MRPS18C, POLG, HSPE1, CALHM2, TSEN34, HUS1, LMNB2, NEIL2, ZSCAN22, SH2D3A, ZNF337, ADGRG1, UBE2I, ZNF526, BCL10, CPSF1, OSGIN1, SLC9A1, CSF3, TPT1, TRAPPC3, DNAJB1, LZIC, ZNF34, SARAF, TIAL1, TRA2B, TRAF3, CIAPIN1, DHX8, UBB, HSPH1, CLU, B3GALNT2, PSMD3, MIDEAS, TNPO3, KDM3B, ABHD3, FXR1, CUEDC1, HSPB1, NUDCD1, KLHL26, GNA15, HSP90AA1, COPS7A, CIPC, ENTR1, HSP90AB1, PTGES3, UBL7, MDH2, ALOXE3, ZNF207, KNTC1, PLEC, CMBL, DCAF17, ALG10, PRRG2, EWSR1, GLA, MRPS6, PRKD2, APP, KIF21A, CWC27, RAB11B, H4C8, HSPA4, CCNL1, HSPD1, HSPA6, RANGAP1, RABGAP1L, PTEN, ACOT7, NBL1, COPA, WDR53, PTOV1, SF3A3, TSPAN4, RPL29, SCFD1, PGK1, DTX4, DTX2, SERPINH1, PAPOLA, RPS5, CCT5, PEX3, PNRC2, SACK1E, CHD3, GTF2F1, TECR, MAP3K7CL, SACM1L, DGKE, TM2D3, ATP6V1A, PARD6B, MAP2K2, ANKRD13D, CYP24A1, HSPA8, TCP1, LASP1, RPL26L1, FGD6, MMP11, PSPH, KLF10, CES2, BANF1, RRAD, MRPL16, IMP4, HELQ, NMNAT1, ANGEL1, PMVK, ZFTRAF1, XPNPEP3, RHBDD2, CCT8, POLR2L, HPS4, AHSA1, TMED3, IFNGR2, PBLD, SECISBP2, KREMEN2, DARS1, CRYZ, STYXL1, DNAJA4, PTP4A2, RPS7, SRSF7, KIFC2, ZFAND2A, SPECC1, POLR3E, LSM4, CELSR1, RPS2, STIP1, USPL1, KMT2A, NOP58, EEF1G, CDC73, ATF3, CFAP418, NR0B2, SUGT1, CENPA, PABPC1, SHF, COQ8B, PFAS, LY6K, CALM1, KBTBD7, GUSB, TRIM7, TRIM41, SHARPIN, KAT2A, BRF2, VIPAS39, VIP, GPT, NSFL1C, JOSD1, TRIM52, RPL18, PSMB3, LCE1E, KAT7, COQ9, NSA2, MYL6, KDM1A, IGHMBP2, MYL6B, CCDC117, NUF2, PRADC1, CCT3, SLX9, TSNAXIP1, NECAP2, SLC45A4, MBOAT2, UBE2B, AZIN1, CCDC57, MTCH1, SNAP23, PRDX5, SYNGR2, STK40, DNAJB6, BAHD1, CDK3, TRAPPC9, MRPL24, TPD52, METTL9, P4HA2, PIGL, KPNA1, UNC13D, TRMO, SPHK2, ABCC5, POFUT3, TIGD6, KDF1, SELENOW, MAT2A, TPD52L2, ZNF473, SLC33A2, UBC, ENY2, TMEM95, GOLGA3, PAQR4, GTPBP1, ZCCHC2, MRPL18, MBD4, ATXN1, DNAJB4, RMND1, SLC25A45, CCT4, ITGB3BP, PCGF2, CACYBP, CCDC97, DNAJA1, COX16, GALT, HSPA4L, SNX3, USP30, CCT7, ANAPC2, ZNF180, NGRN, S100A16, TSACC, IFT122, CGAS, FEM1B, MRPL49, CCT6A, MROH6, FBXO15, FRA10AC1, PPM1A, MRPS23, FBXO45, CDKL3, PMPCA, DNAJB5, RBM23, STX18, TRIB3, PRAF2, HYPK

Column: bjc2014262x1.xls-Sheet1-CaSig3-HSF1_Positive
Caption: Click here for additional data file
Genes (146): PARD6A, VRK3, ELL, EXT1, KDF1, GNAS, CCT6A, CREG1, WNK1, PPME1, CTCF, ACTN4, TM9SF4, MMP15, BLVRB, GOLGA3, UBE2D3, NUDC, B4GALT1, CACNB2, STAU1, C22orf15, TGM2, PTEN, HSPA9, PSMD3, SRSF7, ESR2, MBD4, LIAS, PSMB3, WDR53, HSPA6, ANTXR1, STIP1, CNDP2, ACD, SF3B2, UBE2F, RAD51C, CPSF3, CLIC4, CIAO2B, HSPA4, GTF3C3, GTPBP1, SRP68, TSLIG3A, VPS53, PRMT5, RANGAP1, EWSR1, IRF3, METTL8, RTTN, MTDH, HSPB1, ERCC1, DHRS12, RORA, NCALD, MORC4, ITGB1BP1, LRRC59, KIF21A, NUTF2, ZAN, CARS1, ASCC2, ATXN10, PHF20, CCT5, EOGT, TBC1D1, WWC1, FCGR2A, MRPL44, OAZ1, TTC7A, CENPT, SMARCD2, LZIC, ZNF473, CTNNBL1, MTHFD1L, MRPL58, CKS1B, B3GALNT2, RPH3AL, TIMM21, CALM1, TM7SF3, BAG2, MRPL21, PPP1R16B, NUP93, BRMS1, SLC12A4, SLC35F6, KCNC4, RANBP10, PMPCA, PDE4DIP, LONP1, XPNPEP3, GOT1, MRPS23, ITFG1, PPID, ACY1, ING5, SLX9, TIAL1, PDXK, DGKE, CCT7, PAFAH1B1, IVNS1ABP, ABCA7, CHCHD6, CIAPIN1, GALNT16, YIF1B, LDLR, NOB1, ADCY9, SIRPB2, PGK1, ST7L, PTPRS, HSPA8, PLA2G6, CACYBP, SNAP29, MMP11, UBQLN1, CDC73, CDH23, KPNA1, COPA, CDC6, SLC33A2, ZNF451, RRAD, ATP2C1, MAPK14

Column: bjc2014262x1.xls-Sheet1-CaSig3-HSF1_Negative
Caption: Click here for additional data file
Genes (39): CHST3, AFF2, ZBTB20, FOXK2, NEDD4L, SH3KBP1, GNAQ, ITPR1, MAP3K13, GSE1, SPG7, MBP, SEC22B, TEAD1, PPM1A, LUZP1, MACF1, UBE2I, MICAL2, SLCO3A1, TRIO, LPP, LRRFIP1, PDZD2, VSIR, MAGI1, FBLN1, JUN, TPD52, RGL1, XYLT1, BCAN, TNRC18, ANKRD12, EPS15, ADGRG1, EGFR, LTBP4, TYW1
